Paper: PMC11933383 (part 3 of 3)
Source: Rummagene, which extracts columns of genes from supplementary tables. Genes are given as human symbols even where the study used another organism, and not in the table's order.

Column: 41598_2025_93584_MOESM1_ESM.xlsx-Table_S6-Unnamed_5
Genes (535): A2ML1, AAAS, ABCD1, ABCF3, ABHD8, ACP5, ACVR1B, ADAM19, ADAP2, ADCK2, ADIPOR2, ADSS2, AGAP3, AIRIM, AKAP10, ALG3, ALKBH4, AMZ2, ANGPTL2, ANKRD49, ANPEP, AOPEP, AP1S2, AP2S1, ARHGAP11A, ARHGAP15, ARHGAP24, ARHGAP6, ARL4D, ARRDC2, ASAH1, ATG4A, ATL3, ATP2A3, ATP6V1B2, ATP6V1H, AZGP1, BCS1L, BEND6, BFSP1, BLOC1S3, BNC1, BOK, BOLA3, BPIFB1, BPIFB2, BRCA1, C19orf25, C1QB, C1orf35, C6orf136, C6orf58, CACNA2D3, CALCOCO2, CAMK2G, CARD16, CBFB, CCDC106, CCDC107, CCDC120, CCDC170, CCP110, CD163L1, CD200, CD3E, CD4, CD93, CDC42, CETN3, CFAP157, CGNL1, CH25H, CHMP4A, CIBAR2, CIMIP1, CKAP4, CKLF, CKMT1A, CLCA2, CLDN5, CLEC14A, CLIC2, CNFN, CNPY4, CNST, COG4, COL12A1, COL18A1, COL1A1, COL3A1, COL4A1, COL4A2, COL5A1, COL5A3, COL6A1, COL6A3, COMMD9, COX6A2, CPNE1, CPVL, CRABP2, CRELD1, CRNN, CSRP2, CTSC, CXCL10, CXCL12, CXCL9, CYB5D2, CYP4B1, DCUN1D5, DDX39A, DDX59, DEFB1, DEGS1, DEPDC7, DEPTOR, DGCR2, DGUOK, DHRS1, DHRS12, DHRS4L2, DLL4, DMAC1, DMKN, DNAJB4, DOK3, DPY30, DSC2, DSC3, DSG3, DTX4, DUOX1, DUSP23, E2F3, EBP, EBPL, ECD, ECM2, ECRG4, ECSCR, EEF1AKMT2, EFCC1, EFHC2, ELN, ELP5, EMG1, ENO3, EPCAM, ESRRA, F3, FAAP20, FADS1, FAM174B, FAM180A, FAM184A, FAM216B, FAM3D, FANCF, FAT2, FCF1, FCGBP, FCGR2B, FCGR3A, FGFRL1, FGL2, FIBIN, FKBP10, FN1, FOLR1, FRZB, GAA, GALNT16, GANC, GAP43, GARRE1, GBGT1, GCLM, GHDC, GIMAP6, GIMAP7, GIMAP8, GJA4, GLRX5, GLS, GPALPP1, GPR108, GPR137, GPR153, GPR176, GPX7, GSS, GSTA2, GTF2A2, GUF1, GZMB, H2AC11, H2AC13, H2AC25, H2BC17, H3C12, H4C2, HARS2, HBA1, HBA2, HECTD2, HEPH, HGH1, HIKESHI, HLA-DMB, HLA-DPA1, HLA-DQA2, HMCN1, HMOX1, HOPX, HPF1, HSD17B11, HSD3B7, HSPG2, IAH1, IFI30, IFT172, IKBIP, IL18, IL2RA, IL32, IL4R, INPP5A, INTS2, IP6K1, ITFG2, ITGA3, ITGA7, ITGB2, IVL, JAG2, JAZF1, JMJD7, KAT8, KCTD20, KDR, KIAA0232, KIF13B, KIFC1, KIFC3, KLF9, KLHL7, KRT16, KRT6A, KRT6B, KRT6C, LACTB, LAIR1, LAMA3, LAMB2, LDLRAD4, LGALS7, LGALS7B, LGALSL, LIAS, LIPA, LOX, LOXL2, LPO, LRRC10B, LSM1, LSM10, LSM5, LY6D, LYVE1, LYZ, MAFB, MAFK, MAL, MAMDC2, MAP3K8, MAST3, MCU, MDFI, MED18, MGST1, MGST3, MKRN2, MMP14, MMRN2, MOB1B, MOSMO, MRC1, MROH1, MRPS25, MS4A6A, MSMB, MSR1, MUC21, MUC5B, MYADM, MYZAP, NAA20, NAALADL1, NAP1L1, NARF, NBDY, NCALD, NCBP2AS2, NCCRP1, NDRG2, NDUFAF7, NEDD4L, NEXN, NID2, NKX3-1, NLGN2, NMI, NOMO1, NOX4, NPL, NR4A1, NRGN, NT5C3A, NTMT1, NUDT1, NUP42, NXT2, OARD1, OMD, OSM, OSTM1, OTULIN, P2RX4, P3H1, PANX1, PARM1, PAX9, PCCA, PCNX1, PCNX2, PEPD, PET117, PFDN4, PGAP3, PGM5, PHACTR4, PHYHD1, PHYHIP, PI3, PIGR, PIP, PITPNC1, PLA2G7, PLAA, PLAAT4, PLCD1, PLEKHS1, PLXND1, POP7, POSTN, PPCS, PPIF, PPIL3, PPM1D, PPP1R1B, PPT1, PRG4, PRH2, PRKCB, PRKRIP1, PROCR, PROM1, PRORP, PRPF3, PRR4, PTCD3, PTTG1, PYCR1, RABGEF1, RAMP3, RANBP10, RASGEF1B, RBM10, RCAN2, RHCG, RIC1, RING1, RIPK2, RNASE6, RNGTT, RPA2, RPA3, RPTN, RRM1, RRP12, RSAD1, RTL8A, RUFY3, RXRB, S100A16, S100A8, SAP30, SBSN, SCGB3A1, SDC3, SEC23A, SEH1L, SELENON, SERPINB2, SH2B3, SHANK2, SLC12A2, SLC15A3, SLC20A2, SLC25A12, SLC2A11, SLC35F6, SLC44A4, SLC61A1, SLC75A1, SLCO2A1, SLPI, SMAD1, SMAD6, SMAGP, SMIM29, SMIM30, SNX24, SOCS6, SOX10, SPARC, SPESP1, SPINK5, SPMIP6, SPON1, SPRR1B, SPRR2D, SPRR3, SPSB3, SRGN, STAT5A, STATH, STOX1, STRADA, STX4, SULF2, SVBP, TAF13, TBCC, TBCE, TCP11L1, TCTN1, TEX10, TEX261, TFB2M, TFF3, TFPT, TGM1, THBD, THBS3, TIFA, TIMM13, TIMM21, TIMMDC1, TIPE3, TIPRL, TMEM138, TMEM14A, TMEM14B, TMEM260, TMEM54, TMEM71, TMEM79, TMOD1, TMPRSS11B, TMUB2, TNC, TNXB, TOMM70, TPP1, TPX2, TRAF3IP3, TRIM27, TRIM7, TROAP, TRUB1, TSPAN15, TSPAN17, TTC19, TTC31, TTYH3, TUBGCP3, TWF2, TWSG1, TXNDC17, TXNDC9, TXNRD3, TYROBP, TYW1, UBA3, UBE2E1, UGGT2, UHRF1, UPP1, USP40, USPL1, UTP15, VAMP7, VASN, VCAN, VHL, WARS2, WASF1, WDR41, WDR70, WDR75, XPNPEP1, YEATS4, YRDC, ZBTB49, ZDHHC12, ZDHHC16, ZFP3, ZFYVE1, ZNF208, ZNF335, ZNF337, ZNF343, ZNF468, ZNF480, ZNF544, ZNF561, ZNF582, ZNF587B, ZNF595, ZNF624, ZNF92, ZNHIT2, ZSCAN31
